Gene lists read by software from the paper's tables and supplementary files (Rummagene). Names were converted to human gene symbols, whatever the organism studied; row order is not kept.

Genes (6): APC, GAPDH, HK2, LDHA, PCNA, RNF115
Column: 40170_2021_243_MOESM1_ESM.docx-0-Primary_antibody
Caption: membranes were blocked in 5% skim milk and overnight incubated with primary antibodies (Table **S1**)  Additional file 1: Table S1. Antibody list. Figure S1. Expressions of RNF115 protein in various cell lines. (A) RNF115 protein expressions in 16HBE cells and five LUAD cell lines. GAPDH as loading control. (B) RNF115 protein expressions in H358 or H1975 cells transfected with shRNF115 (1#, 2#, and 3#), shRNA (NC), and non-transfected cells (control) by western blotting. The loading control as GAPDH. (C) RNF115 protein expressions in H1299 cells transfected with oeRNF115, Vector, and non-transfected cells (control). The loading control as GAPDH. Figure S2. RNAi resistant mutant of RNF115 rescued the effects of RNF115 shRNA on cell proliferation and cellular metabolism in LUAD cells. H358 and H1975 cells were transfected with shRNF115 (1# and 2#) or control shRNA (shNC), and transfected with plasmids expressing RNAi resistant mutant RNF115 (RrRNA115). (A) RNF115 expression was detected by western blotting. (B) Measurement of cell proliferation based on CCK-8. (C) Extracellular acidification rates for glycolysis. (D) Oxygen consumption rates for mitochondrial respiration. **P<0.01. Figure S3. Overexpression of RNF115 promoted cell proliferation, glycolysis and mitochondrial respiration in 16HBE cells. (A) RNF115 expression was detected by western blotting. (B) Measurement of cell proliferation based on CCK-8. (C) The ratio of apoptotic cells. (D) Extracellular acidification rates for glycolysis. (E) Oxygen consumption rates for mitochondrial respiration

Paper: PMC7842072
